Paper: PMC6996643
Gene lists read by software from the paper's tables and supplementary files (Rummagene). Names were converted to human gene symbols, whatever the organism studied; row order is not kept.

Column: BJS5-4-3-s002.xlsx-OUD_Table_3-Unnamed_1
Caption: inclusion, of which 96 articles met the inclusion and exclusion criteria (Fig. 1; Table **S1**)  Table S1. Characteristics of included studies Table S2. Comprehensive overview of extracted genetic variants associated with (recurrent) acute pancreatitis, categorized by gene function Table S3. Primary meta‐analysis of variants associated with susceptibility for (recurrent) acute pancreatitis Table S4. Subgroup meta‐analysis of variants associated with susceptibility for (recurrent) acute pancreatitis in patients of Caucasian ethnicity Table S5. Subgroup analysis of variants associated with susceptibility for (recurrent) acute pancreatitis in patients of Asian ethnicity Table S6. Sensitivity analysis (excluding studies that deviate from HWE) of variants associated with susceptibility for (recurrent) acute pancreatitis Table S7. Sensitivity analysis (excluding studies that deviate from HWE) of variants associated with susceptibility for (recurrent) acute pancreatitis in patients of Caucasian ethnicity Table S8. Sensitivity analysis (excluding studies that deviate from HWE) of variants associated with susceptibility for (recurrent) acute pancreatitis in patients of Asian ethnicity Table S9. Primary meta‐analysis of variants associated with disease severity Table S10. Subgroup meta‐analysis of variants associated with disease severity in patients of Caucasian ethnicity Table S11. Subgroup analysis of variants associated with disease severity in patients of Asian ethnicity Table S12. Sensitivity analysis (excluding studies that deviate from HWE) of variants associated with disease severity Table S13. Sensitivity analysis (excluding studies that deviate from HWE) of variants associated with disease severity in patients of Caucasian ethnicity Table S14. Sensitivity analysis (excluding studies that deviate from HWE) of variants associated with disease severity in patients of Asian ethnicity  Click here for additional data file
Genes (52): ACE, ADH1B, ADH1C, ADIPOQ, AGT, ALDH2, APOE, CAT, CCL2, CD14, CFTR, CYP2E1, CYP2R1, DEFB1, EGF, F5, GC, HFE, HMOX1, IL10, IL1A, IL6, LTA, LTB, MAGI2, MBL2, MIF, MYO9B, NR1H4, PARD3, PRSS1, PRSS2, PRSS3, PTGS2, REN, S100A12, S100A8, S100A9, SERPINE1, SPINK1, TLR1, TLR10, TLR2, TLR3, TLR4, TLR5, TLR6, TLR7, TLR9, TNF, TNFAIP3, VDR

Column: BJS5-4-3-s002.xlsx-Table_S2-Table_S2_Comprehensive_overview_of_extracted_genetic_variants_associated_with_recurrent_acute_pancreatitis_categorized_by_gene_function
Genes (60): ACE, ADIPOQ, AGT, ALDH2, CASP10, CASP7, CASP8, CASP9, CASR, CAT, CD14, CFTR, CTRB2, CTRC, CYP2E1, CYP2R1, DEFB1, DPP4, EGF, FUT2, GC, GSTM1, GSTP1, GSTT1, HMOX1, IL10, IL18, IL1A, IL1B, IL4, IL6, KDR, LPL, MAGI2, MBL2, MIF, MYO9B, NFKBIA, PARD3, PDGFA, PLA2G7, PPARG, PRSS1, PRSS2, PRSS3, REN, S100A12, S100A8, S100A9, TLR10, TLR2, TLR4, TLR5, TLR6, TLR7, TLR9, TNFAIP3, TNFRSF1B, TP53, VDR
